Gene lists read by software from the paper's tables and supplementary files (Rummagene). Names were converted to human gene symbols, whatever the organism studied; row order is not kept.

Genes (27): LYNX1, GBP3, ZSCAN9, GTSF1, NDUFS5, AQP11, OR2F1, FGF19, RPS26, CASQ1, SOHLH2, GPR132, MLLT10, ZFYVE19, PSG7, VXN, AGA, ANAPC4, MTPAP, IL36RN, HJURP, CPS1, NSUN7, CBLB, ERAP2, POFUT3, SLC13A5
Column: cells-12-00578.nxml--Gene_Symbol
Caption: however, during analysis, the data is first normalized and then corrected for the covariates. **Table 4**  Best-eSNP-eGene pairs for the MINUS DISEASE dataset showing the summary statistics from the eQTL analysis and the results of testing the significance of the interaction between genotype and disease on gene expression. The Best-eSNP, in this case, is defined as the most significant cis-eQTL associated with each eGene (smallest recorded q-value). Beta corresponds to the slope coefficient for the multivariate linear model and is an estimation of the eSNP effect size on gene expression variance. The table shows the test p-values for each coefficient of the linear model to test the effect of genotype and disease on gene expression and their interaction, as well as the model p-value. eGenes that presented a statistically significant interaction between eSNP genotype and disease status (p-value ≤ 0.05) are highlighted in greeneGeneZSCAN9ERAP2TOB2P1PSG7AQP11RP1-97J1.2LOC646029RPS26IL36RNCASP1P2LYNX1ANAPC4MIR4804ZFYVE19AC104135.2GBP3OR2F1FUT10MIR3927GPR132ERICH1DNAJC15AGATAS2R64PAC009542.2GTSF1CBLBSOHLH2KANSL1-AS1NSUN7NSFNDUFS5CASQ1NPM1P35PTTG1C8orf46C8orf89LINC00654MTPAPCARD17SLC13A5LINC01273LOC101928775VN1R84PCPS1FGF12-AS1MYRFITPKB-IT1MIR4299CITF22-49E9.3SLC30A8CTC-482H14.5PROSER2-AS1PKN3

Genes (32): CASQ1, GTSF1, CBLB, SOHLH2, SLC30A8, NSF, NSUN7, OR2F1, SLC13A5, ZFYVE19, LYNX1, POFUT3, RPS26, PKN3, C8orf89, ANAPC4, MTPAP, MYRF, ERICH1, IL36RN, NDUFS5, ERAP2, PSG7, CPS1, PTTG1, AGA, ZSCAN9, GPR132, DNAJC15, VXN, AQP11, GBP3
Column: cells-12-00578.nxml--Unnamed_0

Paper: PMC9954093
